Paper: PMC1090559
Gene lists read by software from the paper's tables and supplementary files (Rummagene). Names were converted to human gene symbols, whatever the organism studied; row order is not kept.

Column: 1471-2105-6-97.nxml--Class_1
Caption: zero training error classifiers were saved and are available via the web site. Table **2**  Number of 1-, 2- and 3-LCs for the data sets described in Table 1. For the two-class partitionings shown, the Table gives the number of perfect linear classifiers (given P initial features) that can be constructed using one, two and for some sets 3, genes. The 3 gene results report the total number of triples, and in parenthesis the number saved for later analysisER+BRCA1BRCA1/BRCA2BRCA2ACMelanomaKIT+TE2ABCRTELMLLHdip50Tumor
Genes (8): ASAH1 BCR BRCA1 BRCA2 ETV6 KMT2A TBXT TCF3
